Gene lists read by software from the paper's tables and supplementary files (Rummagene). Names were converted to human gene symbols, whatever the organism studied; row order is not kept.

Genes (41): BTLA CCR7 CD1C CD2 CD28 CD3G CD68 CD79A CD8B CD96 CSF1R CTLA4 CXCR4 GZMB HLA-DPA1 IDO1 IFNG IL10 IL17A ITGAM ITGAX KDR KIR2DL1 KIR2DL3 KIR2DL4 KIR2DS4 KIR3DL1 KIR3DL2 LAG3 MS4A4A NRP1 PTGS2 STAT1 STAT4 STAT5A STAT5B STIM1 TGFB1 TGFBR1 TIGIT VSIG4
Column: JO2021-1379706.nxml--Terms
Caption: M2 macrophages, neutrophils, natural killer cells, and dendritic cells. The results are shown in **Table 3**  Spearman correlation analysis between ABL1 expression and markers of immune cells in HCCT cell exhaustionCTLA4LAG3HAVCR2 (TIM3)GZMBBTLACD244 (SLAMF4)CD274 (PD-L1)CD96IDO1KDRPDCD1LG2 (PD-L2)TGFBR1TIGITT cell (general)CD3GCD28CD2CD8 + T cellsCD8BCD4 + T cellsCD40LG (CD40L)CXCR4Th1 cellsSTAT4STAT1IFNGTh2 cellsSTAT5ATfh cellsIL-21Th17 cellsIL17ATregSTAT5BTGFB1IL2RA (CD25)B cellCD79AMonocyteCSF1RTAMCD68IL10M1 macrophagePTGS2M2 macrophageVSIG4MS4A4ANeutrophilsITGAMCCR7Natural killer cellNCAM1 (CD56)KIR2DL1KIR2DL3KIR2DL4KIR3DL1KIR3DL2KIR2DS4Dendritic cellHLA-DPA1CD1CNRP1ITGAX

Paper: PMC8413061
